Gene lists read by software from the paper's tables and supplementary files (Rummagene). Names were converted to human gene symbols, whatever the organism studied; row order is not kept.

Genes (47): MIDEAS PRMT3 RAB31 TNP2 GPLD1 AKAP4 GNRH1 ZEB1 TFCP2 TRIM31 PSIP1 L3MBTL1 TMEM11 ZNF177 DLGAP1 AP3B2 H1-1 LY6G5C ATP6AP2 CNTN1 HOXC4 FZD6 BRINP1 CDK5R1 NEDD8 RAB36 NRL SNRPD3 NF2 NFU1 COL8A1 AFAP1 PIWIL1 IMPDH2 RAD17 UTP14A CSNK1G2 UBE2K SLCO1A2 TFAP2B PTH IL27RA ETV2 PPP3CA POLR3H SCP2 ACTR8
Column: 1471-2164-5-55.nxml--Unnamed_0
Caption: was then compared with available information about the expression of the same genes in 1**2**NKTRPPICPPIBPPIL2PPIGPPIDPPIHPPIFCYP2J2PPIAGAPDPGK1B2MAMBPGUSBHPRT1TBPTFR2

Genes (18): GAPDH PPIH PGK1 PPIB PPID PPIF PPIL2 TBP GUSB PPIA NKTR PPIG PPIC HPRT1 TFR2 AMBP CYP2J2 B2M
Column: 1471-2164-5-55.nxml--Gene_Name
Caption: was then compared with available information about the expression of the same genes in 1**2**NKTRPPICPPIBPPIL2PPIGPPIDPPIHPPIFCYP2J2PPIAGAPDPGK1B2MAMBPGUSBHPRT1TBPTFR2

Paper: PMC516027
